Paper: PMC8226033 (part 5 of 5)
Gene lists read by software from the paper's tables and supplementary files (Rummagene). Names were converted to human gene symbols, whatever the organism studied; row order is not kept.

Column: Table_2.XLSX-12W-HT-HM_overlap-Supplementary_Table_2_List_of_upregulated_and_downregulated_DEGs_in_W3-HT_W3-HM_W12-HT_and_W12-HM_mice
Genes (34): NAV3, PCDH19, LRGUK, ARFGEF3, TTPAL, EPHA5, GUCY1A2, KCNA3, NUP160, KLHL24, TMEM245, CACNA2D1, FRAS1, FZD3, PANK3, NRP2, TENM1, PTPRF, KCNN3, GRM5, CASP3, COMMD3-BMI1, TRPC5, GRIA4, EDEM3, CHL1, APC, TP53BP1, SCN7A, ZNF483, HNRNPDL, ADNP, WDR6, HAPSTR1

Column: Table_2.XLSX-12W-HT-HM_overlap-Unnamed_14
Genes (77): CMTM5, RPL24, MYL12B, KCNAB2, RPL13A, UBALD1, APOD, RPS26, ENHO, RPS24, MRPL52, STAC2, COX4I1, RPL27, TMBIM1, RPS23, EFHD2, RPL19, TRNP1, SCN1B, CCND1, RPS5, ATP5MC1, RPS8, RPL39, NEFH, RPL35A, RPS4Y1, IGFBP4, TMSB4X, RPL32, SELENOM, VAMP1, FAU, OLIG1, ATP5F1E, FXYD7, NPY, ZC3H11A, RPS27A, SCRT1, RPH3A, GRINA, BCAS3, PNKD, COX8A, RPL38, MYL4, PINK1, ASIC2, PVALB, RPL10A, FTL, RPL13, MT2A, RPL34, TSC22D4, CKB, KRT80, RPL18, HLA-E, RPLP1, CPLX1, ADSS1, ALDH1L1, PRRT2, HAPLN2, RPL26, RPL8, SHANK2, CSRP1, GAPDH, GSTM5, H3-3B, CHCHD10, ATP5ME, RPS13
